Paper: PMC12538780 (part 2 of 3)
Gene lists read by software from the paper's tables and supplementary files (Rummagene). Names were converted to human gene symbols, whatever the organism studied; row order is not kept.

Column: 12967_2025_7135_MOESM3_ESM.xlsx-Cluster_3-Gene
Genes (308): MS4A4A, CHMP1B, NACA, RPL4, COX4I1, DUSP2, FOLR2, CFLAR, TET2, DDX5, TNFAIP3, METRNL, MXD1, CD83, ITM2B, MARCKSL1, C1QC, S100A8, PRNP, SLC40A1, ARPC1B, CALR, EEF1B2, C1QA, SLC25A6, RPL37, SLC2A3, CEBPD, DEK, CTSL, HSPD1, CD48, RPL27A, RPL28, TPM4, PNRC1, FCGR3A, UBA52, FAU, PPIB, YBX3, PLA2G2D, RNASE1, YBX1, PSMA7, G0S2, CD44, RPL23A, RASGEF1B, ATP13A3, EIF4A1, NME2, RAN, RPL18A, RPL29, ZNF331, SELENOP, YWHAH, RPLP1, FUCA1, C5AR1, S100A4, ITGB2, PSAP, PPA1, RPS15A, CCL4, SRRM2, RPS18, DDIT4, NFE2L2, CREG1, MNDA, UBE2D3, GADD45B, SERPINB9, OLR1, ANKRD12, S100A11, LY96, KMT2E, ITGA4, RPL18, NAP1L1, PRELID1, RILPL2, RPS26, RPL8, RPL36AL, SERPINB1, IER3, RACK1, RPL14, GRB2, ASAH1, RPS6, JUNB, LDHA, CORO1A, RPS7, BTG1, PTPRC, ID2, RPS11, PLEK, BCL2A1, RPLP0, ENO1, MCL1, RPS19, RPL10A, VCAN, RARRES1, PARK7, RPL27, EREG, RPSA, ADAMDEC1, INSIG1, CCNL1, ARPC2, RHOG, RPL11, ARHGDIA, PLSCR1, AREG, MS4A6A, GNAS, CYCS, UBC, CTSC, NPL, LGMN, LCP1, DAB2, MMP9, NAMPT, RPS25, RPS12, CALM1, GPNMB, HBEGF, HLA-DQB1, PTGS2, NFKB1, CCL18, TIMP1, ZEB2, GNAI2, PIM3, RALA, IL1B, ACTG1, NRG1, RPL10, RPS14, MAF, EEF1G, FTL, VASP, CTSZ, RGS1, RPS27A, APOE, NR4A3, RPS16, GPR183, RPL7A, RPL35A, FCN1, ANXA1, S100A10, RPS24, RPS2, SLCO2B1, VDAC1, CMTM6, CSNK1A1, TMSB4X, FDCSP, HNRNPM, IL1RN, SELENOK, CD59, MTDH, ETS2, FOSB, OTUD1, RPS29, RPS23, LIPA, GAPDH, LIMS1, IFI30, CD163, WTAP, PLAUR, HNRNPU, MSR1, NFKBIZ, VOPP1, DNAJB6, SLC16A3, RPL23, RPL24, CTSH, COTL1, TGFBI, CHD2, ATF3, COXFA4L3, ALDH2, HSP90AB1, RPL5, TNFRSF1B, NFKBIA, SERPINA1, RPL36A, P4HB, RPL15, RPS21, CLEC10A, HSPA5, TPM3, SON, A2M, PPP1R15A, PCBP2, FGL2, RPL6, BIRC3, ANXA2, APRT, SRSF7, STK17B, CTSB, ALOX5AP, HLA-DPB1, PDE4B, YWHAB, LMNA, RPL38, JAML, PKM, RPL3, CPVL, FOS, RPLP2, HLA-DPA1, RPL32, RPS8, STAB1, APOC1, CXCL8, PLXDC2, ICAM1, BTF3, PTPN1, GK, PTPRE, RPL37A, SRSF2, CFD, DDX3X, VEGFA, B2M, SAMSN1, F13A1, H3-3A, RASSF4, CIB1, RPL19, IL7R, DSE, BTG2, SH3BGRL, SH3BGRL3, CLIC1, SDCBP, HLA-C, ADGRE2, C1QB, RPS10, LRRFIP1, RPS3, COLEC12, RPL9, ZFAND5, RPL22, LAPTM5, RPL30, RPS4X, PABPC1, NR4A1, CDKN1A, LGALS2, RBM39, RPS9, RPS5, CXCL3, SOCS3, HNRNPA3, REL, CCDC88A, RPS3A, LSP1, RPL26, CTSD

Column: 12967_2025_7135_MOESM3_ESM.xlsx-Cluster_4-gene_names
Genes (539): UBE2D3, BCLAF1, ZFP36L1, TPR, PTTG1IP, RGS19, NSD1, SOCS3, SPCS3, IFITM3, LRRFIP1, RPS10, NUCKS1, PTGER4, MMP12, DNAJB1, YWHAH, CTSC, EIF4A2, NRP1, DOCK10, HADHA, RNASE6, COMT, HCK, SCAF11, PLD4, IFRD1, ENTPD1, IFI16, H3-3B, PLTP, WASF2, MAFB, ERP29, POU2F2, HSPA1A, COXFA4L3, BMP2K, SLC20A1, RNF213, AHR, MNDA, PIK3R1, CXCR4, RNF149, S100A9, CD68, HSPA1B, PLAUR, FOSB, TMED10, RNASET2, SYNGR2, SMAP2, PPIB, CALR, CHD9, MT-ND5, BAZ2B, RESF1, HLA-DRA, BPTF, HLA-DOA, AHNAK, TBXAS1, CCDC88A, CD83, TNFRSF1B, HBB, LYN, C1orf162, IFNGR1, GLIPR1, HLA-DPB1, SMURF2, TNFSF13, CEBPD, HSP90AB1, MRC1, CPVL, RAP2B, CCL4, EIF5, HSP90AA1, VAMP8, GOLGB1, U2SURP, SRRM1, N4BP2L2, TLR1, ZEB2, LACC1, MS4A6A, LAIR1, VSIR, C3AR1, ATRX, OS9, CTSZ, PLD3, M6PR, SYAP1, CYRIB, RPL34, MDM4, CYTH4, HCST, HES1, PDIA6, A2M, JMJD1C, TMEM106A, MTDH, HLA-A, NAMPT, WNK1, IFI6, NUFIP2, CD74, HLA-C, MT-ND1, LAMP2, TAOK3, HNRNPU, PABPC4, SELENOP, UTRN, NAIP, MT-ND4L, FCGR3A, PLSCR1, MCL1, ADAM28, ABHD12, CHD2, MGAT1, GADD45B, ATF3, PLAU, YWHAB, CCL3, HLA-DPA1, GPCPD1, PRPF38B, SON, SLC8A1, PABPC1, HLA-DQA1, RAB14, TNFSF10, ARRB2, AKAP13, CIRBP, AMD1, ROCK1, CXCL16, AKAP9, ACTR2, EGR2, PTPRE, VSIG4, MSR1, FCHO2, SAMHD1, HSP90B1, PRRC2C, DNAJB6, ITPR2, GNAI2, YY1, LITAF, IGFLR1, MEF2C, C5AR1, HLA-DMA, GNB1, NR4A2, CYBB, VPS13C, FRMD4B, HM13, CEBPB, ITGB1, MIDN, CLIC1, RPS26, IFI30, CD84, IVNS1ABP, RHOG, CMTM6, EIF4A3, SPINT2, OLFML2B, KLF2, SFPQ, NAGK, SPRED1, MS4A4A, TTC3, CORO1A, SRSF7, WASHC4, SLC31A2, SATB1, HCLS1, ZFHX3, CST3, IER3, TREM2, FCER1G, TRAM1, NFKBID, DRAP1, SGK1, PDIA3, REL, TLN1, YBX3, LGMN, HEXA, TMBIM4, BTG2, TIMP2, NKTR, HBEGF, GOLIM4, ITGB2, GOLGA4, CALM1, HAVCR2, RPS14, P2RY13, ARHGAP18, FCGRT, AAK1, TM9SF3, DAB2, HLA-DRB1, FNBP1, GM2A, CD9, TYMP, LAPTM5, C1QA, DDX17, DCP2, TYROBP, RGS1, PICALM, SLC4A7, PRP4K, CSF1R, F13A1, STAB1, CD53, RASSF4, ITSN2, DHRS7, PTGDS, JUN, ATOX1, EGR1, CD302, NABP1, TET2, TCF25, SLC43A2, TGFBI, RSRP1, MARCKS, NCKAP1L, RNASE1, SETX, ANKRD12, PRDM1, DDX5, CMTM3, LUC7L3, MPEG1, RPN2, LY6E, RNF130, RGS2, SARAF, LAIR2, NFE2L2, TCF4, EMILIN2, ZFP36, TUBA1B, DUSP2, SNX29, C1QC, SRRM2, HSPH1, RB1, EIF4A1, NR4A1, CTSB, SLCO2B1, MT-ND3, HSPA5, PSAP, IKZF1, DDX3X, MYO1F, SPI1, NEU1, IER2, CRIP1, DUSP6, ATP6AP2, KCTD12, HNRNPA2B1, TLR7, LIPA, CD63, PLK3, FOS, KLF4, ASAH1, SKIL, FCGR2A, RHOB, TMEM123, S100A8, ANKRD11, SRGN, TPP1, PECAM1, FOLR2, RGS10, CFD, TXN, LCP1, MACF1, IGSF6, NDFIP1, C6orf62, CTSS, GRN, RRBP1, CD81, RPL37, MAF, GIMAP7, SF3B1, CACUL1, FCGR1A, CEP350, ELF1, PARP14, BRD2, FAM133B, ID2, ATP6V0B, MAN2B1, OTULINL, HLA-E, XAF1, CTSA, PNISR, TRA2B, FXYD5, SF1, RTN4, CIITA, S100A6, PLXNC1, RBM39, SNX6, LRP1, CD93, MBP, GAA, PPP1R12A, USP15, RPL7, PNN, IQGAP1, QKI, RASGEF1B, AP1B1, APOC1, NFKBIZ, TAX1BP1, HLA-B, RTN3, P4HB, RPL10, SLC16A3, MERTK, IRF8, MGAT4A, RPL41, SLC2A3, IFI44L, DNAJA1, TUBA1A, BRI3, DNM2, SRSF11, LAPTM4A, GPR183, LPAR6, TMED9, KLF6, MLEC, RAC1, MT-ATP8, CAP1, IL7R, WIPF1, RBM25, ARGLU1, FTH1, MBNL1, PTAFR, TMSB4X, ADAP2, GPRIN3, POLR2J3, GIMAP1, ADA2, PPP1R15A, ADGRE2, PRPF40A, HERPUD1, EPSTI1, OGFRL1, YME1L1, TACC1, ZFAND5, IQGAP2, ATP6V0C, DSE, LILRB2, ITGA4, VMP1, ARPC3, SSR1, CHD1, SPP1, CCL18, FDCSP, BTG1, NCF4, PPT1, GATAD1, ARL6IP1, ARL4C, GLUL, DST, LSP1, CPM, CAPZB, MAT2A, PLEKHO1, PNRC1, JUND, MS4A7, ITM2B, CTSD, GPR34, IER5, BOD1L1, PRMT2, CCNL1, SAT1, LAT2, TNFSF12, TXNIP, MEF2A, BCAP31, SPCS2, IFITM2, GPR155, KTN1, SLC40A1, MMP9, PHACTR1, TSC22D3, CD14, FYB1, GNAS, ZNF106, CCL4L2, CTSH, STK17B, CX3CR1, C3, ARL6IP4, HLA-DMB, FCGR2B, SSR3, CD163, GRB2, FUS, ATP6V0E1, TPM3, ATP1A1, TMBIM6, GCC2, TMEM176B, AXL, NFIC, FGL2, IL10RA, JUNB, APLP2, WSB1, CANX, TGOLN2, HLA-DQB1, SP100, CD37, ZFP36L2, CCL3L1, MFSD1, CREG1, PTPRC, ZNF331, UBC, TNFSF13B, NFKBIA, BST2, HSPA8, PKN2, DUSP1, SRSF5, RBPJ, PLXDC2, SSR4, CITED2, DNAJC3, CLEC7A, C1QB

Column: 12967_2025_7135_MOESM3_ESM.xlsx-Cluster_4-Gene
Genes (535): CFD, POLR2J3, NABP1, VSIG4, EIF4A3, TXNIP, ADAM28, RHOG, RRBP1, FCGR1A, DNAJB6, CALM1, OGFRL1, XAF1, CORO1A, LY6E, RPL41, GNAI2, SLC40A1, SMURF2, HADHA, FNBP1, HEXA, ITGB2, PLSCR1, GPR155, SPP1, ARRB2, SP100, GIMAP7, IL7R, TMEM106A, OS9, FOLR2, NSD1, RPS14, RPL34, PTGER4, CYRIB, SPI1, ELF1, HLA-DMA, MAF, HLA-DQA1, SSR3, CREG1, GM2A, TNFSF10, PLD4, SYAP1, LRRFIP1, AHR, COMT, FGL2, MGAT1, LAIR1, PICALM, JMJD1C, TPM3, NAGK, GADD45B, LAPTM4A, ZFP36L1, ARHGAP18, TYMP, CSF1R, ID2, PSAP, HAVCR2, BRI3, STK17B, TYROBP, TPR, MBP, MRC1, SAMHD1, RTN3, NR4A1, EIF4A2, TAX1BP1, RPL7, ITPR2, MFSD1, PLTP, RPS26, AHNAK, SPINT2, DUSP2, PLXNC1, APOC1, MS4A6A, IFRD1, PLXDC2, CLEC7A, TLR1, HSPA1A, FTH1, CD163, TMED9, AKAP9, GLIPR1, HSPA5, HERPUD1, ATP6AP2, PPT1, SON, MCL1, EIF4A1, C1QA, UBE2D3, NAIP, ITM2B, RGS1, ARPC3, NFE2L2, CD14, HSP90AB1, KLF4, IRF8, HM13, BRD2, S100A6, SNX29, SLC31A2, LRP1, LAIR2, CCL3, AP1B1, CYTH4, RAC1, HLA-DPA1, SLC8A1, SPCS2, CALR, CPVL, CTSS, PLD3, TET2, CEBPB, ARL4C, KTN1, ZNF331, MAN2B1, VMP1, LAMP2, PECAM1, BTG2, AKAP13, DDX17, RGS10, H3-3B, HCK, GPR34, TMEM176B, TMSB4X, MAT2A, PPIB, CEBPD, RGS19, YME1L1, ITGB1, DSE, VAMP8, CLIC1, CITED2, MNDA, ATP6V0C, WNK1, PNISR, FCGR2B, YBX3, MACF1, SCAF11, NFKBIA, PRPF40A, ITSN2, CD74, LUC7L3, C6orf62, ATRX, NFIC, N4BP2L2, HSP90AA1, HLA-E, EMILIN2, FCHO2, ATF3, RTN4, EIF5, SRSF11, SLC16A3, DUSP6, TAOK3, NR4A2, FXYD5, EGR1, HBEGF, UTRN, MS4A4A, CD53, CCDC88A, GRN, SPCS3, CIRBP, HNRNPA2B1, FAM133B, NFKBID, TLN1, MBNL1, PTGDS, LIPA, LPAR6, IFI6, TRA2B, JUN, FCER1G, C1QB, RNF130, FOS, FCGR3A, S100A9, RB1, F13A1, TUBA1B, POU2F2, HLA-DOA, M6PR, SGK1, PRRC2C, RAP2B, SATB1, CAP1, IFI16, TMBIM6, DNAJB1, NEU1, PLAUR, CIITA, MGAT4A, PPP1R12A, TTC3, PRP4K, SLC43A2, MMP9, HSPH1, RBM25, CPM, IFI30, ABHD12, PDIA3, CEP350, DAB2, MPEG1, PLAU, FYB1, IFI44L, GPR183, PRMT2, ATP6V0E1, ERP29, C1QC, RBPJ, GOLIM4, PIK3R1, CHD9, SLCO2B1, IL10RA, LACC1, BCAP31, SRGN, GRB2, UBC, CACUL1, IVNS1ABP, PLK3, TRAM1, CD84, ATOX1, PTPRE, ADA2, ARGLU1, NFKBIZ, SMAP2, USP15, SLC2A3, ZFHX3, GPCPD1, PABPC1, TGOLN2, CD83, U2SURP, TREM2, DOCK10, DRAP1, ITGA4, HSPA1B, HNRNPU, CTSB, PDIA6, GLUL, RNASE6, KCTD12, LCP1, JUND, SSR1, CTSZ, TM9SF3, RNF149, MMP12, MS4A7, CHD1, HLA-C, CCNL1, SKIL, OTULINL, AXL, LILRB2, PTTG1IP, HLA-DMB, HBB, TNFSF12, GOLGB1, CMTM3, TNFSF13B, ZFP36, S100A8, MIDN, CD9, NUCKS1, RNASE1, PTAFR, DNAJA1, IFITM3, MAFB, WASHC4, PNN, ACTR2, WSB1, PARP14, FCGRT, RSRP1, MARCKS, VSIR, IGFLR1, SF3B1, P4HB, BMP2K, NCF4, HLA-DPB1, CTSA, YWHAB, SETX, ASAH1, RBM39, JUNB, CD81, TMEM123, PHACTR1, SOCS3, FRMD4B, CCL4L2, CD68, SNX6, CST3, SRSF5, TACC1, GATAD1, CCL18, IQGAP2, RPN2, ADAP2, SAT1, TNFRSF1B, HES1, BTG1, BCLAF1, RAB14, FCGR2A, DDX3X, NAMPT, BPTF, GPRIN3, NDFIP1, TCF4, DNM2, IER3, HLA-DQB1, WIPF1, SLC4A7, PLEKHO1, CYBB, LAT2, IFNGR1, REL, HSP90B1, MDM4, DDX5, ROCK1, PPP1R15A, MLEC, DUSP1, SRSF7, LSP1, CMTM6, SF1, HSPA8, IER2, LGMN, DST, SELENOP, RNASET2, STAB1, SRRM2, NRP1, LAPTM5, C3, CX3CR1, CD37, TLR7, A2M, RASSF4, IKZF1, RPL37, ATP6V0B, NKTR, IFITM2, ZEB2, MTDH, TMED10, C1orf162, ATP1A1, LITAF, RHOB, FOSB, ANKRD12, PRDM1, PABPC4, RGS2, AAK1, C5AR1, GIMAP1, BST2, IQGAP1, KLF2, SRRM1, RPS10, APLP2, CXCR4, LYN, MARCHF1, C3AR1, GOLGA4, ZNF106, CTSC, TSC22D3, BAZ2B, FDCSP, SPRED1, YWHAH, SYNGR2, DNAJC3, CD63, TBXAS1, WASF2, TXN, TNFSF13, CCL3L3, ARL6IP1, MERTK, PNRC1, CCL4, EGR2, IER5, AMD1, HLA-DRA, HLA-A, DHRS7, CTSH, BOD1L1, TIMP2, RPL10, ZFAND5, QKI, CTSD, GAA, HCST, TCF25, ZFP36L2, SARAF, RASGEF1B, CD302, HLA-B, TUBA1A, PTPRC, GNB1, GCC2, ADGRE2, RNF213, IGSF6, RESF1, TGFBI, SSR4, VPS13C, CANX, HLA-DRB1, COXFA4L3, CHD2, HCLS1, CXCL16, DCP2, CAPZB, ARL6IP4, PKN2, ENTPD1, NUFIP2, CRIP1, GNAS, FUS, MSR1, SLC20A1, PRPF38B, P2RY13, MEF2C, NCKAP1L, TMBIM4, YY1, MYO1F, ANKRD11, SFPQ, OLFML2B, CD93, MEF2A, KLF6, EPSTI1, TPP1

Column: 12967_2025_7135_MOESM3_ESM.xlsx-Cluster_5-gene_names
Genes (370): IGSF6, TNFAIP2, CCL4, REL, RASGEF1B, LACTB, TPM3, TYMP, GPR34, PIM1, ARLN, ATF5, EIF4A1, EFHD2, CD44, BZW1, GK, FABP5, LHFPL2, SRGN, PPIF, ITM2B, TNFRSF4, GBP5, GRINA, KLF6, HSPA5, DDX5, CRIP1, ZFP36L2, ARHGDIA, GSTO1, NFE2L2, BLVRB, TSC22D1, MEF2C, NPC2, CFLAR, CTSC, LILRB4, HLA-DRA, TNFAIP8, VDAC1, IL32, CHMP4B, FOS, SLC40A1, OTUD1, ATP6V1C1, EBI3, DAB2, DMXL2, PRRC2C, IFI30, SOD2, SLC39A8, TXN, VASP, HIF1A, BID, GRAMD1A, ALCAM, TNIP3, SLAMF7, RBM8A, TUBB, CFL1, FTH1, COXFA4L3, SLC2A6, GLIPR2, FNIP2, PTAFR, ADAM19, LGALS3, CD40, HAPLN3, IDO1, AIF1, APOC1, HSPA1A, TAGLN2, CHCHD2, PRDX1, MYL12B, RPS16, ATP6V1F, ACTB, RNASE6, HCK, P2RX4, MVP, RNF144B, NFKB1, MSN, PPA1, NINJ1, GNB2, PTGDS, BTG1, TRAF1, RELB, ACSL1, ARPC5, PTPN1, GPR84, CCL3, GADD45B, FCGRT, DNAJB6, PLAUR, SEC61B, LIMS1, IL7R, SERPINB9, KMO, PFN1, PLTP, PSMA7, GAPDH, ANXA2, DUSP5, CD80, CMTM6, JUN, CSF2RA, CTSD, RGS1, IER3, SMCO4, BAZ1A, MT2A, CCL18, TNFRSF1B, UBC, HLA-A, NECTIN2, SELENOP, BIRC3, UGCG, CALM2, PKM, JAK1, CALM1, MS4A4A, PSME2, SERPINB1, FOLR2, PDIA3, MCL1, BASP1, S100A6, SAT1, ETS2, S100A12, CYRIA, CD86, ISG15, IQGAP1, COX6A1, KYNU, GPX4, CD14, ACTG1, FRMD4B, MAP2K3, DDX21, LGMN, FNDC3B, KPNB1, TAPBP, TUBA1C, LAP3, GBP4, VCAN, EMP3, UBE2D3, S100A9, PCBP1, GPR183, MAF, IL6, RNASE1, ACTR3, CALR, RNF19B, NFKBIA, GNG5, PRELID1, S100A11, EHD1, COPE, EIF4G2, TIMP1, ISG20, PIM3, CFD, HLA-C, FNBP1, YBX3, RAP1B, ICAM1, MSR1, HAMP, CST3, DBI, PDE4DIP, IL1RN, MS4A6A, TNFAIP3, SLCO2B1, OLR1, FAM107B, HLA-DQA2, CTSH, ELOB, EMILIN2, C1QC, SPHK1, FLNA, LMNA, ANPEP, CAPZA1, CEBPB, LILRB2, TPM4, STX11, WTAP, DUSP1, CSTB, PDE4B, SLC43A3, NUB1, IL1B, AQP9, G0S2, VIM, POMP, ATP1B3, MARCKSL1, TFRC, IGF1, C1QA, SNX10, CCL3L1, NRP2, RAB13, LGALS2, LITAF, NAMPT, SDF2L1, LILRB1, PLEK, ANXA5, ANKRD22, ARL8B, CXCL10, CFP, NPTN, MYL6, EGR1, RBM47, ATP13A3, CD47, APOE, CLEC4E, CDKN1A, RALA, PSMB9, ALDH2, IFITM3, MYO1G, PLSCR1, FSCN1, H3-3B, C5AR1, PTPN12, DSE, ACTN1, SLC16A10, TNFAIP6, SLC2A3, YWHAZ, NBN, CTSB, GLUL, GPR137B, STAT1, SRC, SERPINA1, GBP2, ZEB2, PTPN2, BHLHE40, CXCL11, RUNX3, TGFBI, PSMA6, UPP1, LCP1, KLF4, ENO1, MARCKS, WARS1, EREG, RASSF4, GPNMB, CDC37, CYRIB, FPR1, SIRPA, TAP1, SPPL2A, PTGS2, MMP19, RIPK2, CXCL9, GBP1, LDHA, H3-3A, GRB2, IRF1, IL4I1, CXCL3, SLC43A2, CCL4L2, UBA52, FUCA1, CXCL8, PFKFB3, STAB1, BCL2A1, FDCSP, C1QB, S100A8, PLD3, LYN, DUSP2, USP12, CD83, F13A1, SOCS3, YWHAH, PTPRC, SLC7A11, GNAI2, TNIP1, CCR7, ARPC2, FUS, LAMP3, LGALS1, DRAM1, RILPL2, SAMSN1, BACH1, S100A10, SH3BGRL3, CD274, PSME1, IFNGR2, PELI1, RTN4, PNRC1, INHBA, MXD1, CXCL2, CST7, CALHM6, RHOA

Column: 12967_2025_7135_MOESM3_ESM.xlsx-Cluster_5-Gene
Genes (369): PCBP1, GBP4, RIPK2, ARLN, LDHA, TNFRSF1B, YWHAZ, MCL1, STX11, NRP2, CHMP4B, KLF4, CLEC4E, JAK1, EIF4A1, ATP13A3, GRAMD1A, UBA52, CXCL8, P2RX4, MSN, LILRB1, DUSP1, HCK, PFN1, MMP19, EIF4G2, CCL18, PSMA6, FUCA1, SERPINB9, ATP6V1C1, ACTN1, NFKB1, S100A9, CALR, TGFBI, CCL4L2, GPX4, SEC61B, LACTB, CALHM6, GNB2, RNF144B, SLC7A11, EGR1, YBX3, MSR1, ACTG1, LAP3, SAT1, ISG15, LGALS2, FOS, BAZ1A, RGS1, NUB1, C5AR1, VCAN, RALA, RNASE1, ICAM1, HLA-DQA2, LIMS1, CCL4, ITM2B, STAT1, FNDC3B, TPM4, LCP1, CXCL9, GADD45B, MYL12B, IGF1, CD44, GPR137B, REL, CD40, ARL8B, NPTN, NECTIN2, STAB1, GSTO1, ATP1B3, FTH1, RPS16, PTPN2, HLA-DRA, LITAF, OLR1, TXN, MEF2C, SLC43A3, EMILIN2, COX6A1, YWHAH, CD14, OTUD1, GLIPR2, GLUL, IDO1, CCL3, CD83, USP12, HAMP, SLC40A1, CFP, SLC43A2, CYRIA, TAP1, IER3, BHLHE40, DSE, DAB2, SMCO4, RUNX3, CCR7, CXCL3, MVP, JUN, CHCHD2, PIM1, PTGS2, FUS, ETS2, SLC2A3, TYMP, CAPZA1, DRAM1, CXCL11, LILRB2, HLA-A, PTAFR, TNFAIP3, G0S2, CMTM6, BIRC3, CEBPB, FNIP2, IL1B, RAP1B, C1QB, COPE, EBI3, PDE4B, RAB13, CDKN1A, ADAM19, PPIF, CSTB, ANXA2, S100A8, KYNU, GRB2, VASP, SERPINA1, CTSD, EMP3, HAPLN3, IL4I1, S100A10, CST3, CCL3L3, AIF1, CALM2, EFHD2, SRGN, CD80, MYL6, PLTP, CFD, NFE2L2, PLD3, SOCS3, APOE, ELOB, CTSH, TUBA1C, ALCAM, WARS1, ANPEP, TPM3, TNFRSF4, DUSP2, RBM47, IGSF6, PLAUR, POMP, GPR34, DDX21, LHFPL2, NAMPT, NFKBIA, ATF5, SERPINB1, IFI30, TSC22D1, SLC16A10, ENO1, ANXA5, CYRIB, DDX5, ACTR3, HIF1A, PIM3, DBI, RBM8A, MAF, KLF6, CRIP1, HSPA1A, H3-3A, TFRC, PPA1, WTAP, PELI1, INHBA, SNX10, KPNB1, CD274, PTPN12, GPNMB, TAPBP, GRINA, F13A1, MAP2K3, PDE4DIP, GPR183, ARPC2, NBN, RASSF4, PRELID1, NINJ1, RELB, NPC2, SLC2A6, CXCL10, GNAI2, TNIP1, RHOA, APOC1, UBC, SLC39A8, BID, FCGRT, CDC37, UBE2D3, SELENOP, RNASE6, CTSB, PTGDS, TAGLN2, CST7, FSCN1, PDIA3, TNFAIP2, PLSCR1, MS4A6A, TIMP1, GK, IL6, GPR84, CFLAR, SH3BGRL3, MARCKS, MS4A4A, ZEB2, PSMB9, FLNA, SDF2L1, FRMD4B, C1QA, IRF1, BCL2A1, UPP1, PSME2, TNFAIP6, SPPL2A, LYN, HSPA5, FAM107B, ARPC5, GBP5, VDAC1, GNG5, CFL1, SLCO2B1, IQGAP1, PNRC1, ACSL1, CXCL2, MARCKSL1, CD47, MYO1G, RILPL2, GBP1, MXD1, FOLR2, DMXL2, LGMN, S100A6, BTG1, SIRPA, UGCG, ISG20, ALDH2, SAMSN1, FPR1, LMNA, MT2A, TNFAIP8, TRAF1, ZFP36L2, FDCSP, VIM, RTN4, PLEK, PSME1, KMO, AQP9, ATP6V1F, PTPN1, DUSP5, S100A12, IFNGR2, PTPRC, CTSC, TNIP3, ARHGDIA, FNBP1, RASGEF1B, RNF19B, CSF2RA, PFKFB3, EREG, SRC, EHD1, S100A11, BACH1, IL7R, PKM, PRRC2C, SPHK1, LGALS3, BZW1, COXFA4L3, ACTB, ANKRD22, H3-3B, LGALS1, HLA-C, IFITM3, LILRB4, GBP2, LAMP3, FABP5, C1QC, GAPDH, PRDX1, CD86, PSMA7, BLVRB, TUBB, BASP1, SLAMF7, DNAJB6, CALM1, IL32, IL1RN

Column: 12967_2025_7135_MOESM3_ESM.xlsx-Cluster_6-gene_names
Genes (292): ATOX1, RPL27, LMNA, MEF2C, SFT2D1, S100A4, YWHAH, HMGN2, IL1RN, BTG1, SCARB2, CLEC7A, HBB, CD74, LYZ, RPL31, GNAS, GNB1, ATF3, HSP90AA1, CALR, HLA-DQA2, RPL12, C1QB, F13A1, MT-ND3, EIF5, JUND, BMP2K, NDUFA3, RPL32, STAT1, CST3, RPS6, LAPTM4A, IQGAP1, PPP1R15A, CD59, CD69, ZFP36L2, TMA7, RPL35A, CD14, PLD3, CXCL3, PTMA, HLA-DRA, LGMN, RPS17, RPL26, DUSP2, RARRES1, RPS15, UCP2, TLN1, HLA-DQA1, STAB1, MT-ND5, RPL3, JAML, EFHD2, ARL4A, LGALS3, ACTG1, RAB10, ESD, MNDA, BRI3, TPT1, RPL18A, CCL18, CTSZ, CTSB, SGK1, TAPBP, CYCS, LAIR2, KCTD12, NPL, HBA2, ATP6V0C, ASAH1, TMEM258, FUCA1, RPL10A, IFNGR1, EIF3E, FOLR2, IL1B, RPS15A, CD81, EGR1, CREG1, APOC1, PSAP, RNASET2, ATP5MC2, PGK1, IER5, PLEKHB2, RPLP2, ARPC3, PFN1, RNASE6, RPS10, RPS18, PLXND1, RPL11, LILRB4, CTSD, CTSC, HSPA5, PLEK, RPS20, CD68, CCL3L1, RPL37A, RPL36, SLC25A6, NFKBIA, DSE, RPS5, HLA-DPA1, CLTA, RPL10, RGS2, FLNA, TIMP2, COX6B1, SLCO2B1, CD163, CBX3, PYCARD, FCER1A, TPM3, RPS4X, CPVL, CHMP1B, RPL39, HSP90B1, IL7R, BRK1, CYTH4, RPL15, IER2, CAPZB, ATP5MG, CSTB, FOS, TNFAIP2, EIF3L, HLA-DMA, RPL35, SARAF, SOD2, HSP90AB1, C1QC, NRP2, MS4A6A, RPL23A, RPL34, PLA2G7, HMOX1, ZFP36L1, CANX, LPAR6, MT-ND1, RPL38, C1QA, NR4A2, LYN, HERPUD1, RHOA, FCGR2B, KLF4, HLA-DRB5, MT-ATP6, LAMP1, C5AR1, ADAMDEC1, APOE, FCER1G, GADD45B, CRIP1, RPLP0, OST4, MAFB, CD9, UQCR11, RNF213, HNRNPA3, CKLF, RPL13A, PRMT9, TXN, CLTC, RNASE1, RPL36AL, RPS29, LAP3, TMEM176A, TSC22D3, CALM1, CXCL8, RPL27A, PLTP, CDC42, GPNMB, RPS27, SRGN, RPS19, NINJ1, DUSP1, MARCKS, LST1, PKIB, BASP1, AXL, FDCSP, HLA-DPB1, STK17B, TPM4, GNAI2, RPL36A, SNX3, MT-CO3, CCL4, EEF1G, RPS13, GPR183, JUNB, ALOX5AP, RPS23, HSPA1A, RPL7, NPC2, N4BP2L2, VIM, TMSB4X, PLAUR, RPS7, SELENOK, RPS2, KLF6, SOCS3, CEBPD, TFRC, CLEC10A, ZFP36, MMP9, RPS8, H3-3B, S100A6, PRDX1, FTL, RPL41, S100A9, FOSB, YPEL5, CD63, SELENOP, HLA-A, LITAF, CXCL2, HLA-DRB1, RPL21, SQSTM1, C18orf32, A2M, RGS1, PTGDS, ABCA1, TALDO1, RPS25, BLVRB, AHNAK, HLA-DQB1, COMMD6, FAM107B, RPS14, RPS3, TYROBP, MT-CYB, RPS3A, RPL17, GRINA, ENO1, ACTR2, HNRNPA2B1, JAK1, RPS27A, CTSL

Column: 12967_2025_7135_MOESM3_ESM.xlsx-Cluster_6-Gene
Genes (285): RPL15, TNFAIP2, LPAR6, TMSB4X, CALR, HNRNPA2B1, RNASE1, GADD45B, HLA-DRB1, YPEL5, GPR183, APOC1, CCL3L3, CLEC7A, PTMA, HLA-DQA2, LAPTM4A, RGS1, PGK1, EIF3E, FTL, FDCSP, EGR1, TIMP2, RAB10, C1QC, SARAF, CTSD, JUNB, BTG1, LILRB4, RPS5, HLA-DRB5, RPL35, RARRES1, CDC42, ABCA1, CD9, LMNA, AXL, ARPC3, RPL17, SLC25A6, ATF3, LAIR2, RPL11, COX6B1, RPS15A, RPS17, BRK1, RPL12, DUSP2, TMEM258, ATOX1, ADAMDEC1, MS4A6A, IQGAP1, UCP2, BASP1, JUND, TYROBP, PLD3, NFKBIA, RPS29, UQCR11, HNRNPA3, CREG1, CXCL8, RPS2, BLVRB, HLA-DQA1, TPM3, ACTG1, VIM, LGALS3, PRMT9, KCTD12, F13A1, CXCL2, GRINA, CLTC, NPL, RPS10, MARCKS, BMP2K, HMGN2, EIF3L, GNAS, CD69, RPL27A, TAPBP, HLA-A, IL1B, SFT2D1, S100A9, HSP90AB1, JAK1, RPL37A, KLF4, DUSP1, PLAUR, RPS3A, RPS4X, FAM107B, RPL21, IL7R, RPS27, LYZ, ASAH1, HSPA1A, ESD, SELENOK, PRDX1, CCL4, C1QB, TPT1, CST3, RPL32, GNAI2, PSAP, RPL39, RPLP2, LGMN, AHNAK, H3-3B, RPS23, RNF213, RPS15, RPL26, PFN1, RPL3, TMEM176A, LAP3, PLA2G7, CYCS, SLCO2B1, FOS, FCER1A, SRGN, NPC2, ZFP36L1, HBB, S100A4, RPL31, LST1, C5AR1, RPL10, MEF2C, PLXND1, HMOX1, TLN1, MMP9, IFNGR1, RPS8, FLNA, SCARB2, CTSZ, CD81, YWHAH, RPL35A, RPS20, RPL34, IL1RN, ENO1, FOSB, LAMP1, STK17B, HLA-DMA, CEBPD, RPL7, RPL13A, TPM4, FUCA1, PTGDS, ATP6V0C, CLTA, LYN, CCL18, SOCS3, CXCL3, ZFP36, CD59, TSC22D3, CANX, RPS6, CD14, RPL36, CALM1, FCGR2B, RPL38, RPL41, SNX3, PPP1R15A, RPS3, CRIP1, CLEC10A, ZFP36L2, RPL36A, CHMP1B, CTSB, ALOX5AP, PYCARD, GNB1, RPL10A, IER5, BRI3, C18orf32, RPS13, CBX3, PLEK, NINJ1, RPL36AL, SQSTM1, RNASE6, CD163, TFRC, RPLP0, CTSC, CKLF, CD68, EFHD2, N4BP2L2, TALDO1, JAML, RGS2, CTSL, CD63, TXN, HLA-DQB1, HERPUD1, HLA-DRA, RPS19, STAT1, MAFB, RPS27A, LITAF, RPL18A, HLA-DPA1, CPVL, DSE, CAPZB, PLTP, ARL4A, NDUFA3, SELENOP, SGK1, NR4A2, FCER1G, HBA2, RPL23A, RPS14, CD74, GPNMB, ACTR2, ATP5MC2, PKIB, COMMD6, ATP5MG, OST4, S100A6, NRP2, CSTB, EEF1G, RPS18, FOLR2, RPS7, HSPA5, HLA-DPB1, RPS25, EIF5, RNASET2, RHOA, STAB1, PLEKHB2, C1QA, A2M, TMA7, HSP90B1, HSP90AA1, CYTH4, IER2, MNDA, KLF6, APOE, RPL27

Column: 12967_2025_7135_MOESM3_ESM.xlsx-Cluster_7-gene_names
Genes (541): NDUFA12, UQCRQ, PPP1CA, NUDT21, TOMM22, ELOB, PKIB, TFRC, EEF1G, RAB5IF, VEGFA, RPS3, ADAM8, IL2RG, NDRG2, DBI, YWHAE, APOC1, TPM4, PTMS, RPL27, C6orf62, SPI1, GDI2, PLEK, ATP5MG, PTMA, LGALS2, EIF3A, CHMP4A, LMNA, HMGN1, NDUFB11, YWHAH, ARPC3, APRT, PCBP1, LDHB, SH3BGRL3, CCL4, HNRNPH1, CCL4L2, SELENOH, GPR183, RPS11, RPS9, PRPF38B, SPINT2, PTGDS, SELENOP, CXCL2, CXCL8, CAP1, TPI1, CXCL3, FOLR2, PPIB, HLA-B, MRPL33, COX6C, GADD45GIP1, LAMP1, TMEM258, TYMP, ACADVL, LSM5, LDHA, MZT2A, MYL12A, ITGB1BP1, RPS26, TMOD3, HLA-DMA, PLAU, ARPC5, CCR6, RPS16, DEK, POLR2L, NDUFV2, CTSS, S100A10, HMGB3, PGAM1, KLF2, CSNK2B, F13A1, RPSA, SERINC1, B4GALT1, HMGN2, RAN, CREG1, RNASE1, IER2, H2AZ2, RACK1, COX7B, IFNGR1, RPS27L, ARHGDIB, SEC11A, SYNGR2, RPL23, PSMB3, GAPDH, SLIRP, ARL4C, EEF1B2, PSMA2, DENR, CFD, NAP1L1, HLA-A, RPL21, RPS21, EIF5A, NQO2, ENO1, H4C3, VPS35, ATP5MK, CLDND1, RPS29, ANKRD28, UBL5, NOP10, FLNA, C5AR1, RPS13, RSL24D1, NDUFA6, C19orf53, EGR1, OSTC, CCL3L1, LGALS1, S100A11, COXFA4L3, SNRPD1, CTNNB1, COX8A, RPL10, ATP5PF, OAZ1, UQCR10, NDUFB2, SNRPB, NRG1, CD74, BCLAF1, NPL, LTAP1, AP2S1, NDUFB8, RPL37, H3-3A, SEC61G, RPS8, TOMM6, SET, RPS28, RPL29, RAB34, KHDRBS1, BLOC1S1, CD163, RUNX3, IER3, HLA-E, CD14, COX6B1, MT-ND5, LST1, ARPC4, SRSF9, FUCA1, COMMD6, ST14, VAMP8, HNRNPM, NUCKS1, PTP4A2, NEDD8, SYNCRIP, GPNMB, RPLP0, MMP9, MRC1, JOSD2, RPL4, NPM1, RPL3, SDF2L1, UQCR11, HMGB1, EFHD2, BANF1, OSM, MRPL52, RPS7, RANBP1, CALR, RGS10, XRCC6, RPS15A, TMA7, ACTG1, PLP2, COX4I1, MTHFD2, LSP1, WBP11, RPS4X, FKBP1A, DMXL2, ASAH1, RPS19, PKM, RPS2, MYL6, APOE, CDC42, SLC7A7, EIF6, CAPZA1, ABI3, COX17, BIRC3, HSPE1, COXFA4, RPL27A, LMAN2, B2M, PPIA, PRRC2C, ARF6, GADD45B, CHCHD2, EIF4A1, GLRX, PSMA6, CYRIB, PPP1R14B, HNRNPA0, ITM2B, TRAPPC3, HSBP1, MT-ND1, MIF, MYDGF, NACA, RPL31, FCER1A, PPA1, SUB1, GSN, DDX5, SERPINF1, MARCKSL1, UQCRC2, CKLF, PDIA6, SLC40A1, PNRC1, ANXA2, RPL36AL, ACTB, SSBP1, SLC25A3, NDUFB4, SSR3, COPS9, RPL17, FAAP20, FYB1, RPS14, EMP3, ADAM19, CCL3, CCT8, RPL41, C1QB, DRAP1, LAMTOR1, MTDH, RPL34, RPS18, SNRPG, EIF2S2, SRSF10, TMSB4X, NINJ1, ATP6V1F, C1orf56, RPS3A, CTSL, TFDP1, ATP5MF, IFI30, RPS20, STMN1, COX6A1, HINT1, NUDT1, ATP5ME, PSMB1, ACTR3, RPL39, MICOS10, RPL8, UQCRFS1, RPL13A, CXCL9, CTSZ, NDUFB3, RBPJ, SUMO1, SRP14, RNASE2, TPRKB, LGALS9, IFI27L2, MNDA, DAB2, CCNI, RPL12, NDUFB10, RPL37A, RPS10, RAC1, ATP6V1G1, IL7R, RPL30, LSM3, MT-ND4L, NAMPT, CLIC1, NDUFAB1, LCP1, RPL23A, KRTCAP2, ARPC2, POMP, MZT2B, TGFBI, MRPL57, BTF3, COX5B, FTH1, NICOL1, CAPNS1, MARCKS, PSAP, TOMM5, NME2, PSME2, SMDT1, RGS1, S100B, IFITM2, RPS27, TMEM256, RPS25, RPS23, TMEM14C, RPL36A, CIRBP, ZNF706, ARPC1B, SERF2, FCGR3A, DNASE1L3, VIM, HLA-DPA1, CREM, RPL10A, C1QBP, CD9, PCLAF, RARRES1, PCBP2, RAB18, CTSC, SNRPE, SNX3, BSG, ANXA1, RPL22, EEF1D, CCT6A, PFN1, LSM4, RPL26, LGMN, EREG, PARK7, RPS27A, RPL32, CORO1A, MEF2C, ATP5MC3, TIMM13, UBB, RPL35, SF3B6, RPL36, IGF1, RPS17, SLC25A5, FCGR2A, TSPO, MRPL51, JUN, LAIR2, CRIP1, AXL, RPL19, NAA38, GNG5, PYCARD, PHPT1, SRSF3, CFL1, FABP5, ALOX5AP, SQSTM1, RPLP1, RPL18, ITGB1, BRK1, PSMA7, RPL7, UQCRH, EMC6, ARL6IP4, NDUFS5, TPM3, YWHAZ, TOB1, RPS15, PPT1, RPL5, TMEM160, S100A6, DYNLT1, ATP5F1B, TCEA1, SEPTIN7, GLUL, MYH9, PRELID1, ABRACL, RPL13, APIP, RBX1, RBM3, C1QC, NDUFB1, RPS24, CYC1, CXCR4, RPL35A, COX7A2, RPL6, TUBB, VPS29, S100A9, CCL18, UQCRB, IL1RN, RPS6, RPS5, MAF, COX5A, YBX1, MMP12, ATP5MJ, GTF2A2, PPP3CA, CD83, COX7C, HNRNPA1, ATP5F1D, RAB31, RPLP2, SLC16A3, ESD, RPL11, PDCD6, HS3ST1, FAU, ATP5MC2, MT-CYB, LIMS1, PFDN5, CYBB, TUBA1B, H2AZ1, C1QA, RAB32, COTL1, BAX, TTC1, ENY2, ISCU, SLC2A3, RHOA, RHOG, ETFA, ARL6IP1, HLA-DPB1, SERPINB1, CAPG, RPL18A, HLA-DQA1, CST7, SEPTIN2, SDF2, RPL24, S100A4, ATP6V0B, MS4A7, PLEK2, SEM1, UBE2I, RPS12, NDUFA13, CSF1R, RPL15, TNFAIP2, EIF5B, NR4A2, H3-3B, SEC61B, HNRNPD, CDC42SE1, PTPRC, MS4A4A, PSMB6, SOD2

Column: 12967_2025_7135_MOESM3_ESM.xlsx-Cluster_7-Gene
Genes (536): PSMA2, PDIA6, RPL18A, S100A9, RPS23, SELENOH, HMGN2, COX7A2, RPLP1, IGF1, ARPC5, HLA-E, RPL36A, COX17, SF3B6, PPIB, SYNGR2, LIMS1, SQSTM1, DMXL2, RPLP0, FAAP20, VAMP8, CLDND1, SUB1, RPL31, ATP6V1F, RPL19, RPL15, ACTG1, CAPNS1, COX7B, POLR2L, OAZ1, H3-3A, CAPZA1, SELENOP, PARK7, PLAU, RPS5, ABI3, CD9, RANBP1, PPIA, ATP5MJ, EGR1, ANKRD28, IFI27L2, CCT6A, LAMP1, AP2S1, HINT1, CDC42SE1, IFITM2, TMEM160, PRPF38B, CDC42, H3-3B, BRK1, SEC61B, C19orf53, UBL5, XRCC6, MYDGF, RGS1, RGS10, EFHD2, RPL27A, ESD, CCL18, SSR3, RPS7, COX5A, RPS20, KHDRBS1, TPI1, RPL10A, RPL39, RPL37, CTSZ, FCER1A, ALOX5AP, PTPRC, RPS28, RHOA, PPP1CA, EEF1D, BLOC1S1, PSAP, COTL1, PCBP1, PLP2, NUDT1, RAB31, PTMS, YWHAZ, STMN1, PPA1, CREG1, BAX, RACK1, ARL6IP4, TOMM22, ITGB1BP1, UQCRFS1, EEF1G, LSP1, SNRPG, TYMP, NDUFB10, GNG5, NDUFB8, S100A6, SRSF9, CCL4L2, FAU, CTSC, FOLR2, MRC1, H4C3, GLUL, NINJ1, RUNX3, NUDT21, TRAPPC3, ATP5MG, HMGB3, NDUFAB1, RPL29, CD163, CFL1, JUN, IL1RN, DENR, RPS21, MMP9, RAC1, RPS8, IL2RG, RPS10, FCGR2A, B4GALT1, COX7C, EIF5B, ELOB, S100A10, RPS15, SERPINB1, TMA7, RPS11, TNFAIP2, HNRNPA0, EMC6, TOB1, NDUFB4, FUCA1, MYL6, ANXA1, RPS14, LGALS2, HNRNPD, LCP1, RPL24, MZT2B, ATP5MF, SNX3, SPINT2, PCBP2, CXCR4, RPL13A, RPS26, ETFA, NQO2, RPS25, FKBP1A, ATP5MC2, NME2, MS4A7, RPL5, COXFA4L3, PCLAF, PDCD6, NAMPT, PSME2, RHOG, RAB34, HLA-DMA, CYC1, COXFA4, UBB, NAA38, SRSF3, RPL36, OSTC, UQCRB, RPS17, BTF3, PYCARD, ARPC1B, SEC61G, COX4I1, TOMM5, SLC25A5, RPL21, CTSS, MICOS10, TPM3, NDUFA12, PPP3CA, SH3BGRL3, UBE2I, DBI, C6orf62, CXCL2, RPL32, PTMA, NDUFB11, EIF2S2, HSBP1, UQCRH, PFN1, HLA-B, HLA-DPA1, CTNNB1, ISCU, LAMTOR1, MARCKSL1, FABP5, SDF2, CTSL, F13A1, TMSB4X, SEC11A, GPR183, MRPL51, EIF4A1, RPS3, EIF3A, ATP5F1D, KRTCAP2, MNDA, RSL24D1, APRT, PHPT1, SUMO1, CKLF, RNASE2, ARHGDIB, LST1, UQCRQ, RPS16, PSMB1, ENY2, NACA, CYRIB, EREG, HLA-DQA1, TFDP1, NEDD8, SRP14, TMEM256, H2AZ2, COMMD6, RPSA, ADAM8, RPL4, ITGB1, ST14, SERF2, WBP11, ARPC4, PRRC2C, TGFBI, MRPL52, HNRNPH1, ITM2B, GSN, PTGDS, KLF2, CD14, JOSD2, VPS35, CXCL9, RPL30, RPS27L, RPS4X, UQCRC2, B2M, EEF1B2, SNRPD1, VPS29, RPL17, SERINC1, SET, LDHB, NDUFB1, EIF6, DDX5, PLEK2, CCNI, RPS6, MARCKS, TIMM13, ATP6V0B, YWHAE, RPS19, IER2, SPI1, RPL26, RPL13, RPLP2, SDF2L1, MTHFD2, RPL6, MMP12, RPS12, MIF, RPL23, MRPL33, CCL4, ENO1, RPS15A, RPS13, SEPTIN7, TPRKB, PSMB6, BSG, COX6C, LSM3, NPL, CLIC1, SNRPB, TMEM14C, CRIP1, HLA-A, DRAP1, CD83, RPS24, ACTR3, IL7R, RPS18, SLC40A1, RPL34, FCGR3A, MRPL57, COX6A1, DNASE1L3, BANF1, MYH9, LGALS1, LMNA, VEGFA, RPS2, LDHA, LAIR2, CYBB, HLA-DPB1, GDI2, VIM, TUBA1B, ADAM19, GADD45B, ATP6V1G1, COX6B1, RPL41, RPL27, PNRC1, ATP5MK, NDUFA13, NRG1, ATP5F1B, ARPC3, HNRNPM, FLNA, RPL35A, CST7, CAP1, ACADVL, TOMM6, DEK, ANXA2, DYNLT1, PSMA6, GLRX, SYNCRIP, RPL36AL, YWHAH, ACTB, SEM1, RPS3A, PSMB3, UQCR11, TTC1, C1QB, CD74, GADD45GIP1, RPL7, PRELID1, SNRPE, RPL3, RPS29, GTF2A2, EMP3, TUBB, RPS9, CSNK2B, ARF6, SERPINF1, ATP5MC3, PPP1R14B, SLC2A3, H2AZ1, CCR6, NAP1L1, NDRG2, TMEM258, TCEA1, RPS27, LTAP1, PSMA7, RAN, MAF, ASAH1, NPM1, RPL12, COX8A, CREM, C1QBP, CSF1R, LMAN2, COX5B, RNASE1, UQCR10, ATP5PF, SLC16A3, COPS9, SSBP1, CORO1A, RAB32, TSPO, NDUFB3, PTP4A2, ARL6IP1, RPL35, NDUFS5, PKIB, RPL11, CXCL3, S100B, RPL18, POMP, CCL3, ARPC2, RPL22, MZT2A, PKM, APOE, HMGB1, NR4A2, HNRNPA1, ARL4C, SLIRP, SRSF10, CIRBP, PFDN5, ATP5ME, APOC1, TMOD3, HSPE1, TPM4, PLEK, BIRC3, RBPJ, GPNMB, NUCKS1, IFI30, RARRES1, CHMP4A, RAB18, CCT8, ABRACL, C1QC, RAB5IF, LGMN, SLC7A7, HMGN1, RPS27A, NDUFA6, MYL12A, ZNF706, IFNGR1, LSM5, APIP, LGALS9, BCLAF1, PGAM1, S100A4, RBM3, OSM, SEPTIN2, NICOL1, C1QA, CCL3L3, NOP10, CAPG, EIF5A, SMDT1, AXL, FTH1, S100A11, SLC25A3, NDUFB2, C1orf56, RPL10, IER3, C5AR1, MS4A4A, RPL8, CALR, TFRC, CFD, HS3ST1, CXCL8, DAB2, GAPDH, CHCHD2, LSM4, RPL23A, RPL37A, FYB1, MEF2C, MTDH, NDUFV2, PPT1, YBX1, RBX1
